Paper: PMC6545785
Gene lists read by software from the paper's tables and supplementary files (Rummagene). Names were converted to human gene symbols, whatever the organism studied; row order is not kept.

Column: BMRI2019-3065818.nxml--Gene_symbol
Caption: five hub genes, C5, SSTR5, and LPAR6 were found to be involved in HCC (**Table 5**)  Function roles of 5 genes in cancerC5SSTR5LPAR6P2RY4GPR68
Genes (25): ADCY1 ADRA2C AGT ANXA1 AVP BDKRB1 BDKRB2 C5 CCL16 CORT GPR68 HCAR2 KNG1 LPAR6 MCHR1 OPRD1 OPRL1 OXER1 P2RY4 PIK3R1 PTGDR2 PYY SSTR5 TAS2R4 UTS2R

Column: BMRI2019-3065818.nxml--Gene
Caption: five hub genes, C5, SSTR5, and LPAR6 were found to be involved in HCC (**Table 5**)  Function roles of 5 genes in cancerC5SSTR5LPAR6P2RY4GPR68
Genes (5): C5 GPR68 LPAR6 P2RY4 SSTR5
